Paper: PMC10961223
Gene lists read by software from the paper's tables and supplementary files (Rummagene). Names were converted to human gene symbols, whatever the organism studied; row order is not kept.

Column: TCA-15-722-s002.pdf-0-EE_A250_CCL22_50_8_CCL31_82_5_CCL5-3_79_7_CCL180_50_0_CCL27-0_5-1_1_CXCL10_3-1_0_CXCL9N_DN_D_CXCL14-1_0-3_3_CX3CL1-1_00_8_IL-84_74_2_IL-100_32_0_log2_relative_folds; TCA-15-722-s002.pdf-1-EE_A250_CCL22_50_8_CCL31_82_5_CCL5-3_79_7_CCL180_50_0_CCL27-0_5-1_1_CXCL10_3-1_0_CXCL9N_DN_D_CXCL14-1_0-3_3_CX3CL1-1_00_8_IL-84_74_2_IL-100_32_0_log2_relative_folds
Genes (10): CXCL9, CCL27, CX3CL1, CCL5, IL10, CCL2, CCL18, CXCL14, CXCL1, CCL3
